Paper: PMC9744773
Gene lists read by software from the paper's tables and supplementary files (Rummagene). Names were converted to human gene symbols, whatever the organism studied; row order is not kept.

Column: Table1.docx-0-Gene_name
Genes (5): SOD1, TLR4, STAT3, GAPDH, IL10
